Gene lists read by software from the paper's tables and supplementary files (Rummagene). Names were converted to human gene symbols, whatever the organism studied; row order is not kept.

Genes (17): IRF5, CD3E, CD14, CD2, CD79A, CD68, VSIG4, KIR3DL2, MS4A4A, CD163, CD8B, IL10, KIR2DS4, STIM1, CD200R1, KIR3DL3, CD40
Column: 12935_2021_Article_2163.nxml--Description
Caption: The abundance of **2**  Correlation analysis between IGF2BP3 and markers of immune cells in TIMERCorCD8 + T cellCD8BB cellCD79AT cell (general)CD3ECD2MonocyteCD14CD115(CSF1R)TAMCD68IL10M1 MacrophageIRF5COX2(PTGS2)CD40M2 MacrophageCD163VSIG4CD200R1MS4A4ANatural killer cellKIR3DL2KIR3DL3KIR2DS4

Paper: PMC8393813
